Source: Rummagene, which extracts columns of genes from supplementary tables. Genes are given as human symbols even where the study used another organism, and not in the table's order.

Genes (5): F3, ATP5PF, F7, F2, F5
Column: mmc1.pdf-59-Unnamed_0

Paper: PMC13523836
